Paper: PMC12351910 (part 3 of 5)
Gene lists read by software from the paper's tables and supplementary files (Rummagene). Names were converted to human gene symbols, whatever the organism studied; row order is not kept.

Column: 12864_2025_11944_MOESM10_ESM.xlsx-Leptotene-Gene_Name; 12864_2025_11944_MOESM10_ESM.xlsx-Leptotene-Symbol
Genes (1587): PAM, H2AZ1, ALDH2, TPRKB, THAP12, SLC25A5, WDR53, SART3, BRD2, LAMTOR2, SPATA13, PAG1, GTSF1, MRPS35, WSB2, LUC7L3, UBE2Q2, INTS10, NUP153, HSPA2, CIAO2B, PPDPF, ARHGEF12, FKBP6, BLMH, CHCHD10, UGGT2, NOP16, OAZ2, ASB3, BOLA3, SEC61G, CALR, EDARADD, AMT, MAMLD1, UQCC5, CARS2, UBE2F, RPS15, BICRAL, LSM1, PHACTR1, RAP1A, AKAP9, RPLP2, ZCCHC17, METTL6, CCDC167, ACTL6A, TRIAP1, PAXBP1, KLHL29, GALNT17, DYNLL2, GABRB2, MTERF3, ATP5MC3, CCDC43, TIMM8A, ROMO1, TTC39C, PGM5, NUDT15, KCTD10, LRRC71, EIF4E2, NUDT12, RAMAC, UBP1, NASP, PFKFB4, RNF168, GCDH, ENAH, MIF, SLC24A3, SAFB, DCPS, S1PR1, ATF4, ELMOD2, TOPAZ1, CNR1, SCP2, LRRC1, STRBP, TMEM260, NRF1, CASP8AP2, FCHSD2, DTYMK, ATG10, CCDC91, CDH2, CCT5, SH3YL1, RNGTT, ANXA11, IGF1R, DNAJA4, FXR1, TMEM237, CCAR1, UBR4, IQGAP3, TM2D3, TVP23B, NTAN1, MRPL9, OBI1, PHACTR2, SNW1, ARFGEF1, HNRNPA2B1, PLXNA4, TMEM50A, GNPTG, MRPL2, MRPL42, RASSF3, KLHDC7A, PPP2R5C, TBL1X, NELFE, PSMC3, POLE4, TXNDC12, POLD2, PEX2, PIP4P2, DGCR6, ANKRD39, RFTN1, LARGE1, MNT, ATXN1, RPRD1A, MED23, NHS, NMB, BBIP1, PARP8, RPIA, ENPP2, METTL9, MRPS14, PTDSS1, CCNY, GTF3C1, GATAD1, SELENOW, NIBAN1, SSR3, RPL37A, RPS29, MAPKAP1, MPHOSPH9, UTP18, RPL35, SDF2L1, SQSTM1, C4orf46, MCM5, RPS3, MID1, CHAMP1, HMCN1, NME2, OTUD4, LRRC45, ATG16L1, EIF4B, SNRPC, POP1, STK3, CASTOR2, MAGT1, MRPL33, MED12L, COX20, NDUFAF1, SERAC1, CSNK2A1, MRPL53, DLAT, RSU1, ZNF507, RACK1, DAD1, ATP8A2, ATP10D, RUFY3, HMGN4, DTWD2, TCEA1, PPP2R5E, PHF20, RPL12, NDUFAF2, HS6ST1, CYB561D2, MAPDA, NDUFS2, PEBP1, PIEZO2, ESD, GRAMD4, VPS37D, UCHL3, GNAQ, AGK, GAS7, SECISBP2, TMX2, DSP, TMEM70, REC114, KANK1, VPS39, RALB, EEA1, NEU3, MRPL28, LMAN2, AMACR, CHTOP, TNRC6A, EDIL3, HAGH, GAPVD1, PBRM1, TEAD1, PTPRT, COX5B, SLC22A23, HARS1, BTG1, GPALPP1, HMGCR, EPG5, GTPBP4, SLC36A4, NOL11, VPS13B, NOL10, TRAPPC5, AP1S1, AHRR, C8G, SLC35B3, GPX4, SLC44A1, TMEM144, HERC2, RB1, CACNA1C, CD99, TATDN3, PCID2, PRDX1, SAT1, CYSTM1, SMIM20, SH3BP5, FNBP4, SLC25A17, AP2B1, CHMP6, PLBD2, TPP1, LCMT2, LNX2, TDRD15, CLOCK, RPS24, PGK2, TMEM117, TPD52, MGAT4A, IFT25, MTX2, AKT1, TRPM3, CORO1C, PGGT1B, PDIA5, PNISR, WDR1, AMMECR1, RICTOR, SAP30BP, SMC1B, LMAN1L, USP28, TMEM38B, PTCH1, RAB4A, AUTS2, RFT1, BCAS2, AVPI1, AMH, KDM3B, NUP133, AKAP8L, PRPF38A, IDH2, GTF2H2, CRTAP, UBE2K, SNRNP40, ETV6, PRKCD, GNMT, NAA40, ATXN10, RSRP1, ZNF277, RPS7, TTC8, SAMM50, LDAH, RPL18A, TSC22D1, SETD2, EIF3H, DNAJC8, RPL8, PSMA1, AP1M1, ZNF536, SH3RF3, MFSD11, SLC25A14, WASHC5, RRAS, TMEM41A, SPTLC1, C12orf75, PELO, TMED2, NDUFB9, MBLAC2, NDUFV2, CHD5, LIMS1, EAPP, LDAF1, MEF2A, UGT1A1, SCAMP5, IKZF2, RFX4, DIRAS2, RPL24, SFXN5, ACTR6, RPL29, MTMR8, RAB24, PXK, EP300, PTPMT1, MRPL15, FGD3, COMMD5, HDGF, RPS27, KMT5B, FAM168B, YWHAE, CUL1, OFD1, TBC1D4, SYF2, MRPS26, PAPPA, PPM1G, WDR44, PABIR3, SUGP2, SYS1, HSDL2, PRDM2, KLF5, PANK3, SCD5, CPQ, PDCL3, TOMM40L, PAK3, DUSP3, SEMA4D, MTFR1L, RBFOX2, PCLO, EPM2A, DHRS4, RPS4Y1, NCKAP1, CWC27, CTPS1, KLHL7, ZDHHC17, MT4, HDAC8, GABARAPL2, PRKAR1B, TMED5, SNX30, ABCB10, ARL14EP, VIPR2, PPID, DYNLRB1, GNG5, MTHFS, MAPK8IP3, ZYX, MND1, NSMCE2, GPRIN3, GMDS, TMEM167A, STMP1, LGMN, ZNF280D, FAM162A, GNL3, PRKRIP1, ZZZ3, CDCA7, ATP8B1, INTS6, SNRNP25, HNRNPA1, AAGAB, POP4, MAGI3, TIAM1, RPL31, PIGP, DNAJA1, CBLN1, RTN4, NBAS, MCC, ENOX1, ZMYND11, ACSL1, GLI2, POP5, SESN3, RDH14, FILIP1L, TRAPPC4, PIAS2, CTNNA1, ARF4, STAU2, BLOC1S1, PDXDC1, TDRP, CRAMP1, KCNH5, CUX1, GJC3, PSMB7, TP53BP1, ZNF518B, CDK2AP1, B3GNT2, RPS10, TBXAS1, RABGAP1L, POLR2E, NEK1, CMIP, UCHL1, R3HDM2, MSI2, LMO1, BCKDHB, CHMP2A, ANO3, STAU1, SIRT6, ST6GALNAC5, COX7C, GGACT, COP1, INPP5K, MMS22L, GTF2I, NHP2, TAF12, RPL9, SLC13A3, GATAD2A, ANO10, TRMT1L, SRSF11, CNDP2, ZFAT, RHOA, MTG1, DDX42, NKIRAS1, MTRES1, SNAPC4, CCDC117, VPS29, PLEKHA5, MESD, TDP2, PCGF3, GCN1, RPL22L1, ASZ1, VPS41, TMEM245, HYOU1, SHPK, SPAST, DNAH9, STARD4, NPM1, GNE, ZDHHC21, KDELR3, HNRNPAB, INVS, RIF1, FARS2, GPN3, TCP11L1, FANCD2, FAM3C, SLC45A1, FBXW2, RNPEPL1, LRRC8D, COMMD2, RIMS4, SPRTN, SREBF2, TOMM7, HDDC2, DHCR24, RAB5A, NFS1, CPSF6, ARPC1A, PGLS, PEX5, CST3, DIP2A, GSDME, ACO2, RNPC3, PRRC2B, SARNP, TDRD5, CLTB, PARD3B, THNSL2, ACTR1A, RLIM, PNLDC1, LRP12, ANO5, DPF2, PKN2, GPX1, PTN, SOD1, ISOC1, COBL, GAB1, XKR6, ASTN2, TOB1, BUD31, DYNC1LI2, ANKRD46, RAB6A, DYNC1H1, CTSV, CDT1, IMMP1L, UBQLN4, BNIP3L, NSMAF, MYO9A, RPLP0, RGN, TRAPPC11, ACOT13, RPL37, RPL6, FBXO11, MDN1, SDHB, SELENOM, PHKG1, AADAT, ARB2A, ADNP2, COPA, EHMT1, ACTR2, SSBP3, ATP2A2, ALKAL2, NISCH, PTPRM, SEPTIN6, DECR1, RPS26, ZCCHC7, SYN3, RNF214, GPC1, POLE3, NMI, MIPEP, RPL3, NOAZFP, ACSS3, SPARC, ERI3, AP1G1, GRB10, PPP2R3C, SYBU, MRPL14, CHAC2, WIPI2, EXD3, GCSH, RBM45, METTL5, WDR77, RPL21, RPL17, SSR2, IGFBP3, ACBD4, CCS, PHAX, STX8, SLC35G2, USO1, IMMT, RNASEK, RAB3C, TBC1D9, PARP1, DCTN3, KIAA1217, ADGRA3, EXOC2, EMB, AATF, CCPG1, MTAP, RPS8, MRE11, VPS72, EGLN1, SLC39A10, ABCB7, BECN1, SP3, ZNF593, POLR1E, SRSF5, TIA1, R3HCC1, MRPL27, RAB39B, DARS1, KARS1, ITFG1, CSTF2, SLC27A6, RDX, FBXL7, BZW1, RPL23A, DPAGT1, ELOB, BID, ZNF608, EEF1A1, ACTB, SPECC1L, SLAIN1, NICN1, MICU2, TULP4, MRPS10, YLPM1, WWC3, MAEL, PIGG, FOXJ3, NKX3-2, ARHGEF28, CRELD2, BTF3, XRN2, KIAA1549, NRIP1, GPR162, RHBDD1, VEZF1, SMAD3, UQCRC2, SH3BGRL3, GARS1, PTMA, PPP2R2A, TRMT11, SRSF6, ATAD5, FRA10AC1, SNAP23, H3-3B, GTF3C6, RPL36AL, PBX1, AUH, SIDT1, DDX11, QDPR, DYNLT2B, CPT1A, RDH11, NDUFS8, DUSP23, DOCK7, OTULINL, MFAP1, KLHL1, TMEM109, FKBP4, NDUFS5, AMBRA1, WDR70, SMARCA1, RPL7A, PARD3, TRIP4, QTMAN, RPL23, RPL26L1, NSF, MKS1, MT-ND6, P4HB, USP10, RNF14, MARK3, GZF1, CLASP2, PSAP, BORCS8, HNRNPH3, SPTBN1, SLC2A8, PTPRS, PSMG1, KMT2C, APBB2, NDUFV3, MTDH, TERF2IP, IST1, GEMIN8, SPIN1, MYL12A, EIF2AK4, MCM4, ZDHHC14, NTAQ1, PARK7, CKAP4, MAP2K5, ZBED4, RPL22, ARSJ, LSM8, DGUOK, COQ9, EGFL6, IMPDH2, JMJD8, VPS13D, NLN, TRNT1, LAMP2, GMNN, PSMA2, ATP23, TCF24, ECHDC2, FOXP2, ZFX, CDC23, HSP90AB1, HIKESHI, MMP24, HDHD2, TMED7, ISCU, RBFOX1, HPF1, THUMPD1, CLSPN, EBF1, IRAG2, MRPL16, IFI35, RALBP1, FUBP1, NPY, GLP2R, SERINC3, NF1, YWHAQ, DENR, ACP1, CYB5R2, APOA1, TCF20, FARP1, DNAJC1, PLA2G15, OTUD6A, RPP25L, FOXG1, ARPP19, NCOA1, FASN, URB1, CCND2, CACYBP, HMGCLL1, LSM7, MCTP2, MSMO1, NALCN, ERLEC1, MTCH2, QPRT, EIF4ENIF1, ZCRB1, CCND1, WSB1, TSNARE1, CDK2, HNRNPDL, TMEM65, ASPG, DCLK3, POLR2B, ATP2B4, PFN2, KRAS, DAPK1, SET, DNAAF10, RAB8A, ORC6, SRGAP1, GRIA2, TMEM14C, MAN2B2, TXN, GADD45A, FRY, AIRIM, RPL15, MTRFR, RPAP2, TTC14, FOCAD, PCDH9, SNX2, MED9, ADCYAP1R1, BSG, SRRM1, HIPK3, CHMP4B, C1orf52, EMC7, GSTK1, VSNL1, MSL1, TMEM141, DDX49, CDK11B, MRPL20, CTDSPL, SNX4, TIMP3, RAB21, NKTR, PRKAR1A, ATAD1, TMEM41B, RET, STX11, TFG, COPB2, NCOA6, CCT3, RAPGEF2, CRCP, B2M, BASP1, TFDP1, RIMS2, DAZL, TMEM263, SUPT4H1, PSMB3, MSH6, EPDR1, EXOSC1, CHUK, PPIH, HORMAD1, NEK4, RNF17, NUDT16L1, VPS13C, RPS2, MTMR6, MAP1LC3B, EPB41, TTC7A, CELSR1, RREB1, CDC40, ZMPSTE24, ST3GAL3, NSDHL, NAPA, ACTR3, STARD13, DDX1, RAB11B, MARK1, NAE1, NCAM1, CLPTM1L, THOC7, HMG20A, SIRT2, DDHD1, SLMAP, SULT4A1, PUM3, PSMC6, CCSER2, C1R, DDIT4, TATDN1, COMMD1, ASXL2, RALGAPA2, MRPL13, GNAI1, TTC13, RPS3A, RPL32, ANGEL2, TLNRD1, FER, CCDC134, MLXIP, RSL1D1, EXOG, MED15, ARF6, MBTPS2, PRKCI, DMTF1, PSMC1, ELOC, NDUFS7, PCNA, KLF10, PITPNB, CRYL1, DNAJC12, USPL1, ANKRD10, ACADL, XRCC4, OVCA2, CUL2, RPS17, FUCA1, ABTB3, TAF9, ADSL, PPP1R12A, DPYSL3, ATP6AP1, TDRD1, EEF1G, FAABTP, PPME1, BICD1, L3HYPDH, ATP5MC1, FAM219A, NNT, WBP11, COX7A2, SPAG9, METTL25, VPS33B, MTSS1, SLC7A6OS, EIF3J, PLEKHA1, AFG2A, SMYD2, COL26A1, CCNG1, LANCL1, PHLDB2, RPLP1, PRR16, METTL22, PITPNM3, HABP4, TGS1, TBC1D2B, GNB1, HAX1, TNS3, PDCL, ITGB1BP1, TMEM242, NXNL2, FDPS, TENM1, SF3A3, FBRSL1, ADAM17, ATPAF1, ITSN2, PRPF6, ESF1, LSM6, TAF1B, ARFIP1, CDC50A, CDK8, DDX17, RPA1, VCP, GLOD4, PDZRN4, ASNS, LZTR1, AP3B1, PHKA2, RPS14, M6PR, ABRACL, GOSR1, NIPA2, ANKRA2, TMTC2, SLC30A4, TNFRSF19, SRP72, CADPS2, SPPL2A, SOX5, OGT, NOP56, TMEM64, SLC7A9, MAN1A2, SF3B3, FKBP1A, HID1, TERT, USP22, SWI5, NHLRC2, TRIQK, SNRNP27, STX17, CRAT, ZNHIT6, USE1, MCM6, EIF4A3, THOP1, SLC35B1, ARRDC3, REXO4, VPS4A, ATP5F1B, ARHGAP6, ARHGAP42, OAZ1, TRAPPC10, ZDHHC20, GPR85, SLC9A8, HMGB1, HCCS, ALG5, FAM177A1, GRIN2A, STARD3NL, DTX3L, PLXNB2, BCL2L10, DACH1, ERO1A, TRPT1, RAB11FIP5, EXOSC9, CNTNAP2, TMEM185A, PSIP1, TRAPPC12, TIMMDC1, NKD1, RFC5, HPS3, PIN4, PCCA, NSD3, CAPZA1, AP3S2, SF3B1, MLYCD, METTL3, PSMD7, LYRM2, DCTN2, WASF3, CCNDBP1, NEK6, JAGN1, RPF2, DCAF13, PHLPP1, STOML2, CHERP, RPL5, SS18, C8orf76, AP2S1, VPS35, PRKDC, HNRNPLL, VAMP4, EBNA1BP2, TRMT6, CD164, DYNC2LI1, MAP2K4, IER3IP1, NOL9, NAIF1, APPL2, TTC17, PEX13, KDM4B, WDR43, SRA1, NEDD4, DDX31, PRICKLE1, BLOC1S2, ANKIB1, SERF2, AVL9, PRPF8, MOV10L1, NDUFB8, DMRT1, MBNL2, PPAT, AMY1A, SCOC, EFEMP1, FBXL2, AZIN1, DCTN5, DDX10, NDUFA1, BCOR, SEH1L, PPFIA2, CDC123, SLC7A6, AFF3, GTF2H1, C1QBP, CEP170B, DGKH, BTBD8, COMMD3, RPS11, PSMB1, DVL1, ARL9, RPL38, TANGO2, WASHC3, FAF1, GTF2H5, APMAP, OTOA, CALM1, COMMD8, YAF2, PUS10, SDC2, SPTAN1, BCAS3, TAX1BP1, RPS16, POLR1D, SF3A2, DDOST, UNG, GABPB2, SSBP2, EIF3K, MRPL48, CYFIP1, NEK3, DND1, TRPC1, MBIP, DHRSX, NUDT19, ARPP21, TMEM131L, DHX37, SCN5A, NIP7, TMA16, ECI2, PHC2, UROS, YRDC, G3BP1, CPSF2, AKAP7, EXD1, OSTF1, SLC38A9, DLG2, NEBL, SRSF3, DDX4, ZHX1, HRAS, JAZF1, SLC25A32, MADD, NHSL1, M1AP, UBTF, NUMA1, RPL27A, CD276, FAM199X, MRPS21, TMOD3, SHLD2, RNF8, POLR2D, HCN1, YTHDF2, AARSD1, MID1IP1, TERF2, RAB5C, ARHGAP39, ERP29, NAV3, MRPS9, ADAD1, HP1BP3, POLR2C, JARID2, NIPAL3, KTN1, SH3BGRL, ASPSCR1, THUMPD3, ATL1, HOMER1, WDR5B, FSTL1, EFL1, CIB1, SNRNP48, ARPC2, SSBP1, UBR5, NDFIP1, PIP5K1B, ACLY, RBMXL3, NCOR2, PPFIBP1, MIF4GD, GREB1L, RPS20, NUP43, RPL13, NEDD8, ZSWIM6, ATP6V0C, PRMT5, PPIC, ZNHIT3, IDH1, RUNX1, NACA, CXXC5, DDX6, PTPRF, IGFBP7, NARS1, WDR41, SHISA9, FRMPD4, SOS1, DCN, RPS6, CAB39L, CNOT6, UROD, MAPK11, SLC35B4, INPP5A, BABAM1, NBEA, ITM2B, TARS1, LRRC40, PTAR1, TP63, HNRNPH1, RHCE, RILPL1, CREB3L2, UCHL5, MTREX, PUM2, C4A, ZHX2, RBM3, CFL2, RNF11, EXT1, UBE4A, SNX32, KDM4C, DAP, DNAJC5, ELP1, TPK1, CABP5, COMMD4, DSTN, JAK1, MRPL24, DNAJB2, EYA1, EVC2, MBTPS1, SNF8, ANKH, RCN2, SMAD5, SNRNP200, TMEM243, ZC2HC1A, MRPL1, DPM2, ATP6V0A2, HDGFL2, DRAP1, TRIP13, DYNLT3, TMEFF2, EFNA5, CINP, MEA1, PROX1, SF3B5, RPL10A, DTNA, TTC33, RHOT1, GPATCH1, MRPS33, NAF1, LGR4, PHF20L1, UBL5, EPB41L4A, VAMP3, RPL36, FOXP1, BMS1, HSPA9, TRAPPC9, TAF1, BAAT, PHF3, ADAT1, GPATCH11, LY6E, ENOX2, GPM6B, KLHDC4, HDAC4, VWA8, UBR1, ANAPC11, MRPS17, MDFIC, PDE4D, ECI1, SIL1, WDR91, USP8, KCNN2, LRPAP1, TMEM175, STRA8, ING1, HSPA8, BTF3L4, TMEM258, GOT2, PPIA, SYT9, TSNAX, RCBTB2, XPNPEP1, RRN3, ADAM20, CYB5B, MYH10, GOLGA3, SOD2, TRAPPC2L, CMTM4, CMSS1, SRBD1, NSA2, RCAN3, MAP4K4, ORC2, FBXW11, ANP32B, COPE, EIF4A2, TCERG1, SNX9, NOL8, MTIF2, YES1, RPF1, IK, API5, CCDC171, ETFDH, TARBP1, ASH1L, ATP6V1E1, NT5DC2, SAXO6, ACTG1, BLVRA, MT3, ARGLU1, FARSB, REXO2, POLR1B, PPWD1, CHST11, BBLN, RBM10, ARPC4, PCBP4, C5orf24, LYSMD1, HMGB3, KIF3B, PSMC3IP, TLE4, ETNK1, RAD1, FAM110B, MAP3K21, LUC7L, TUBGCP4, DNAJC21, SLC30A5, MLEC, ARF5, HNRNPM, HNRNPR, TTC3, KPNB1, ALDH1A2, SLC25A13, MAPRE1, RPL7, RAD17, PDHB, ELAVL1, POLR2F, EEF1D, APP, VPS35L, TRAPPC3, AFF2, DIP2C, PHF14, RBPMS, SAE1, ZCCHC8, NUCLEOLIN, RIOX2, SLC39A13, IARS1, TOX, CACNA1B, SNAPC1, UQCRQ, THRAP3, LIPT2, DNPEP, TRNAU1AP, HIVEP1, DDTL, FDFT1, SCUBE1, POLA1, TLK2, APBA1, IFT57, SSR1, RPL39L, ARPC3, ARMC1, XPO1, ATP6V1G1, CLU, RUNDC1, ILF2, RPL4, MAGI2, CASD1, BCKDK, GSTM3, RPL11, DHCR7, RPS23, LYPLA1, CD63, RBM17

Column: 12864_2025_11944_MOESM10_ESM.xlsx-Zygotene-Gene_Name; 12864_2025_11944_MOESM10_ESM.xlsx-Zygotene-Symbol
Genes (1182): RFK, RGS6, ASXL3, GSTA3, MESD, ST8SIA5, ANKFN1, TBCK, DENND1A, TERT, TOB2, SLIT3, ZWILCH, FANCL, GBE1, SMAD3, SRPRB, TMEM117, TIAL1, CCDC66, TMEM67, ACER2, TNS3, SMDT1, NMB, ALS2, HSPA2, GSAP, ZDHHC14, RAD51B, ARVCF, DHRS4, TENM2, SGK3, EFCAB11, ZDHHC17, SMAD2, PREX1, SCARB2, RALBP1, LSMEM1, EIF2AK3, CTDSPL2, PTPRJ, KIN, MTIF2, NFIA, ATXN2, RPGR, STS, ANKIB1, NKAIN3, TMEM163, SDF2L1, PXYLP1, CBX3, GLCCI1, RHBDF1, DNER, SERGEF, TNRC6B, PDS5B, HAPLN1, PCNP, CPNE2, RMDN2, TBCE, RBFOX1, CRIPT, KAT6B, RAI14, CDC42BPA, SERTAD2, SCN2A, EPHB6, LSM5, KYAT3, DCLK3, SIPA1L2, NOX4, ATP10D, CIT, EEA1, EZH2, GATB, GPA33, CMTM8, GNPAT, UFL1, EPDR1, INPP5K, AKT1, DUS4L, CTNNA2, QPCT, PPP4R3A, IRS1, FAR1, ALKBH8, SLC16A10, SLC35F2, CST3, SHROOM3, LACTB2, ETNK1, NRSN1, MTUS1, SLC31A1, CGNL1, TRABD2B, ZBTB35, AKAP9, CDC73, ADAMTSL3, TOPAZ1, RAD21L1, ACOT9, GHR, BANK1, EFCAB14, CWC27, MAP3K5, MCF2L2, MID1, MSH6, MRE11, DHRS7, KCNH7, B2M, PARD3, BRIP1, AASDHPPT, NRXN3, TDRD3, UNKL, NEK4, FAM162A, METAP1D, PINX1, TTC28, MIS12, WDR72, GTF2F2, CELF2, NXPH2, C1QTNF7, MYBPC3, CRABP1, DAW1, NUBP1, RAB9A, TYMS, EDRF1, RIMBP2, DYNC2LI1, TDRD9, PDP2, WFS1, UCHL3, TMEM167A, DDX31, TRPA1, CYRIB, MAPRE2, ADAMTS6, CSTPP1, MMAA, VWA3A, HELLS, GTF3C3, ACMSD, NRCAM, FDFT1, PPP4R2, PSMA4, TTC21B, FAM107B, MAK, SLC12A2, SLC25A36, PPP1R26, PTPN1, STK31, QTGAL, INTS9, CHST8, CHST11, ZC3HAV1, PRDM1, TMEM192, ATF2, HOOK1, UBR3, ATP7B, TMEM26, ANKRD46, BCL9, ASPA, CDC20B, WDR89, NLRP3, CCK, CAP2, SMPD3, PDZRN3, SLC6A1, MAP3K4, RHBDL3, MSI1, BTAF1, CTNNB1, SCN9A, PTK2, SETD1A, NFKB1, ECI2, SMC3, RAB3B, CENPI, KBTBD13, PDE1A, C12orf57, COL4A3, NAA25, SLC6A11, MCTP1, RNF168, ANKRD42, CRCP, LRGUK, BRSK1, COX15, CFAP43, PPP2R2C, VAMP2, LDLRAD3, DNAH5, FBLN1, CDPF1, IFIH1, ITGB3BP, PIGN, WDR1, AMH, PAK1, ERICH1, TMTC4, PREPL, PTPRB, MEGF11, CASP8, SLC22A15, TEX30, SEC23B, CAB39L, OSBPL5, BMAL2, KIF2A, LYRM9, TMCO4, PLS1, PARP4, PLEKHA7, CDK14, GABPB1, KCNK13, ADAMTS20, KIAA0753, GPR180, ARL1, NR2F2, PCNX2, NVL, MRPS27, MYZAP, NOC3L, CPM, KLF7, PRTFDC1, CENPS, TEX11, CRHR2, MYO10, TTC14, AGPAT4, CDH13, MRPS22, GPR158, FBXL7, MPDZ, PPFIA2, HGSNAT, TARS1, FBXL2, UFM1, SPSB2, SNX10, PRKD1, SLC10A7, ANO10, SLMAP, MYO3B, MYO1H, NUBPL, KCTD18, SCN3A, ZNF438, ERCC5, DENND4A, LCOR, TOPBP1, INTS12, NEO1, ACTL6A, RBP1, ZDHHC20, GPAT3, CFAP410, ATG4C, CHM, INTU, CCDC83, WWP1, HECW2, NSG1, SYCE2, BTBD9, DZIP1, TXNRD2, WLS, SHTN1, TRMT11, UGT1A1, TATDN1, FAM13A, HINT2, ERCC6L2, FBXO39, USP54, NPNT, TES, SLC30A7, MGST1, TTC27, CPS1, GNAZ, HEATR5B, LDLRAD4, SS18L1, MORC4, DYNC1I2, UMAD1, SMIM13, DDX25, PLOD1, LURAP1L, JAZF1, ATG10, PTGR1, GULP1, ITPKA, RCBTB2, C15orf61, METTL8, PDGFRL, GABRR3, PLEKHA1, MED4, DPF3, CPEB3, RFTN1, USH1C, C10orf88, ST6GALNAC3, SLC25A12, TRHDE, RNF212, ADAMTS3, ARHGAP5, ZNF423, BEND6, WDR19, CLTA, ANKRD29, PCM1, EPHA3, PTPN3, TRAFD1, MAP3K7, PRKCZ, DAAM2, CPNE4, CDKAL1, EXOG, PDIA6, GRB14, DMRTB1, DCX, RAB27A, KLF5, SATB2, TMEM59, PIGL, RAD9B, TNFAIP8, ICE2, CAPZA2, CPNE8, NELL2, C8orf48, NUP37, GLP1R, NCAPG, TFPI, PLCH2, BMPR1A, KCNK9, GSTCD, CACNB2, INVS, CD47, CCDC90B, TDP1, C1QTNF4, ADAMTS17, CPO, ARHGAP29, PARPBP, MEI4, LRRC38, BCAP29, FHIT, DISP2, SBF2, CYRIA, FYB1, UNC13C, ABL1, PAPSS1, PNPLA3, TRPC3, GPALPP1, GABRD, PLCB4, BMP2K, HORMAD2, SLC27A6, EYA2, PPP1CC, AFF3, VPS13A, SPDL1, PTER, PSMG4, OXR1, VCAN, MRPS6, SHPRH, BCR, ATP5F1E, NR3C2, FANCC, DOP1A, FBN1, EPHA6, ALG6, WDR7, S1PR1, PANX2, DUT, APBA2, PIGK, HECW1, CD151, PDE4D, STXBP5, EPB41L4B, TAF4B, PIWIL1, CDC14A, USP40, DEAF1, CDC45, ISM1, CBFB, ORAI1, NYAP2, METTL9, SLC6A2, ACSS3, SIL1, RPGRIP1L, DENND5B, COA6, MAP7, PARN, ARL14EPL, RCAN2, MYO9B, FNDC7, MRPS18A, RORA, ARHGAP17, DYNC1I1, CACHD1, PPP2R5E, SLC9D1, SPTLC3, APP, PCSK5, ATR, HSD17B12, NAE1, KCTD7, MRTFA, PNLDC1, RAB3GAP2, KRIT1, CMIP, SMIM8, RAPGEF5, BCAS1, ABCB11, SLC35A3, PPM1E, UGT8, INSYN2B, NICOL1, AHRR, FHIP1A, CAPN6, HMG20A, SPATA22, ARHGAP40, COL28A1, ANAPC4, ATP2B2, AGXT2, BLTP3B, PECR, PRKACB, LTBP1, MKNK1, FAM222B, KCTD20, B3GALT1, DCN, WDR3, TRERF1, DAPK2, DNAJC1, SEMA4D, CYP27C1, GJA8, SH3BGRL, CHST2, LRRC28, IKZF2, TMSB4X, DISP1, ZMYND11, FRMD3, NFATC3, ERBB4, ZBTB38, FSD2, PTCD3, CDC123, FILIP1, SCAF8, GEMIN5, TRDMT1, GCLC, TRPM1, MFN2, ADGRD1, GATM, VPS13D, TNFAIP6, CTR9, SECISBP2L, RTN1, PDE3B, CRACDL, SYCP1, IGDCC4, COL14A1, XK, SHLD2, EMP2, DMC1, GIT2, RYR3, TXNRD1, TAMM41, LRP6, CCDC186, TMTC2, MRPS33, PDS5A, POMK, TENM4, MYO1C, SLC2A13, LAMA3, FOCAD, CAPRIN2, TDRD5, SHANK2, RAB36, ADSS1, LRBA, TRAK1, TMEM168, HIBADH, TKTL1, NUDT9, CDK3, RS1, ADAM23, CDK2AP1, ADGRA3, COL9A1, CMC1, DNAJC13, ADAMTSL1, NFATC1, PLPP1, SLC35F4, HACE1, DKK3, HDAC8, PTPN12, STAG1, MAP7D2, HIGD1C, PTPN13, ACKR2, NTPCR, LSM8, BPNT1, ANGEL2, TOMM7, CAST, TRMT1L, GRK5, DIXDC1, TRAK2, COL17A1, GALNT2, SLC26A4, SYN2, HCN1, CAMK2G, PLXNB2, PKHD1, AMOT, CALR3, MOB3B, AKR1B1, PRELID3A, HDGFL3, PALM2AKAP2, NET1, PI4KA, ABI2, TIMP4, TRPM7, NCOA3, SERPINI1, C4orf54, MEF2C, RALGPS1, XRCC5, PPA2, MRPS35, PDCD6IP, HPF1, EXD1, MCMDC2, ACTG1, EML5, DENND3, NBN, LDAF1, IFT25, BEND5, ADK, XRCC4, MAP3K19, RASA3, TUB, SVEP1, GNPTAB, AGBL1, BANP, C5, DENND2B, SYCP2L, VCAM1, MED27, STK17A, SYNCRIP, DERA, GLI3, COL4A6, HFM1, TAF2, DIP2B, RHOF, MANBA, LRRC49, DHFR, KDM2B, ZNF326, SH3BP2, RIPOR3, KDM4B, PRTG, RMI1, KLF13, SLC44A5, UNC80, PGD, GNB1, FCHSD2, PIEZO2, SYTL2, C18orf63, SPNS3, TJP1, RARRES1, TRPM6, SORBS2, PDCD4, NUP160, PARD3B, MINDY3, CRB2, COL21A1, RAG2, CSTF3, GPAM, GRB2, SKI, SCFD2, MT-ND4, TSPAN5, NEBL, FOXK2, RARB, ANP32A, EDARADD, MAML2, DMXL1, ITGB1, TTC7B, SLC35F1, RAD54B, IL10RB, PAWR, ARHGAP18, PDE8A, ELP4, SYNJ1, NDE1, LYPD1, CHGB, APBB1IP, MRPS9, VWDE, OXSR1, CXXC5, SKA2, FAM227B, MMEL1, TJP2, ADAMTS2, EPHA5, FAM124A, SEC61A2, LETM1, HRH1, DDX59, ENTREP2, NEK7, DCTD, HIC2, SKIC3, SBNO1, PTPRC, HERC1, XYLT1, TANC1, HDAC9, EMC2, TMEM63A, LNPK, CRPPA, SLC25A40, ATG7, GALNT7, SURF4, WASHC4, SMYD3, C8orf34, CHRM5, CERS6, ZRANB3, GPLD1, IL15, C11orf24, DNAJC10, VRK1, EVI5, COL11A1, EFL1, SUFU, BMERB1, HORMAD1, TRIM24, MRC1, PDXK, RHOBTB1, PPM1L, BCAS3, DUSP19, LMBR1, SPAG1, TTLL12, WARS2, TMEM255B, GALNT18, SCPEP1, C14orf39, PTPN21, EFCAB7, TTC32, SHOC1, WWOX, VPS50, UNC79, C9orf72, SCML2, MBOAT2, ZC2HC1A, PKIA, LTO1, MT-CO1, RALGAPA1, DROSHA, NT5C3A, TTBK1, NEDD9, LRPPRC, INSC, LIN28B, CNTD1, ORC3, MCCC2, FGD4, FMN1, PARVA, KIFAP3, OSBPL3, MOV10L1, MTG2, ITSN1, AIMP1, TET1, PTPN4, RSPH14, PDGFD, NREP, FAP, PHLPP1, ANKH, ACSBG1, COL4A4, CPT1A, ANXA11, MICU3, PTPDC1, CHCHD1, TMEM100, MICAL2, TMEM14A, DOCK4, GRIP2, KPNA1, B3GLCT, NCAPG2, PRIM2, ACVR2A, C2orf69, MND1, HTT, PTPRE, MRPL19, MADD, SH3BP5, MYLK, THAP12, CFAP74, PLEKHG4, ZNF827, TBCD, ERBIN, OMA1, CA10, CLU, CNTRL, TSPAN13, CGA, BARD1, FGGY, AMACR, GJB6, ARHGEF3, FRY, HAUS2, XPO4, EYA1, MATN2, PLD5, TWSG1, SLC12A1, GRK4, RUNDC3B, CFTR, GARRE1, LPCAT1, ERC2, HCN4, TSNAX, CLTCL1, MED13L, SH3D19, ASB5, CDK6, IKZF1, NUDT14, STN1, TUBGCP5, ATIC, B4GALT3, PAPLN, RAB3IP, PHF21B, CRISPLD1, ANGPTL2, CSRP2, DYNC1LI1, TBC1D8, NCK1, PGAP1, IQSEC1, YAP1, HSPA12A, AGL, SRP14, PDE7A, CPEB1, VIPR2, AKAP7, ST6GALNAC5, COG5, RWDD4, PSEN1, HIP1R, ARHGAP42, LRP2, PPARG, ANGPTL5, RGCC, HLCS, IGF2BP3, CRYBG1, COPS4, TSPAN12, POT1, IARS1, ZNF518A, AP4S1, KLHL3, ZCCHC7, ACOT12, SHISAL2A, MYO6, NKTR, TMEM17, NOAZFP, POLE2, PHF14, DLGAP2, ETFRF1, SLC23A2, FAAP24, CCDC82, DDX11, EEF2K, MPP7, IL31RA, ANKDD1A, LRCH1, DUSP22, HMGB1, TBC1D7, GAD1, TEX12, SEC11A, SLC7A2, COX19, TMEM144, NRXN1, MSL3, PIP5K1B, CLCC1, CYBB, NLGN1, INPP4B, CDCA7L, DOCK2, NKD1, PDIA3, SPTBN1, RAB3GAP1, LRRC1, SULF2, TMEM164, DCAF17, PRKCD, PPFIBP2, FRMD4A, THSD4, PIK3CA, CTNNAL1, MNAT1, SH3RF1, SNRNP35, ST8SIA4, CAPS2, GABRB3, ATM, FYN, LIPC, MAP4K4, FAM3B, ORC5, CLGN, ITGA6, PBX3, TIMM9, MTMR3, TMEM38B, MAJIN, TANK, JAM2, GXYLT2, M1AP, LGMN, EML6, AGTRAP, SETD3, RIDA, GABRA5, PTPN14, PLEKHM3, ADARB1, ABCC8, TM6SF1, SWT1, KIF13A, PCDH11X, VPS13C, TOP2B, ITCH, KLC1, STKLD1, PGM5, EBF1, PXK, BRCA2, CENPP, SNX13, SUB1, DYTN, HDDC2, C1orf146, NAA16, PGRMC1, KSR1, TRIM59, CATSPERE, ABRACL, ST8SIA6, GREB1L, CCDC122, NBEAL1, PRICKLE1, SLC35D4, SPO11, C2CD4A, SPNS2, SHROOM2, HSPA14, AP2A2, RFC2, SRD5A2, ASAP2, GAB1, RPS6KC1, ANAPC10, SLC39A6, TMEM181, ARL6, MTBP, EPC2, GALNT9, SNX29, ROCK2, ENO4, ITSN2, WDR47, RUFY2, DCLK1, PALLD, RNF17, PTPRM, TENM1, AGTPBP1, NUP210L, MAP2, ZFAT, IFT20, CADPS2, IDUA, RAD50, UBE2W, METTL22, WDFY3, GPM6B, APOOL, TMEM135, CCDC152, CDH8, PEX5L, SCN11A, NDUFC2, GCC2, ARHGAP10, SWI5, TECPR2, ABCA4, ESR2, MAP3K15, PRMT3, ZFPM2, DIRAS2, CNTNAP5, NMI, CMC2, STK38L, SLC38A6, RELN, KMT2E, FBXO43, RNASEH2B, OLA1, BST1, MIB1, RAPGEF4, CAMKMT, NPHP3, PRKCI, HEATR5A, HOMER1, B3GALNT1, TXNL1, TMEM132C, HSF2BP, VRK2
